Paper: PMC11252291
Source: Rummagene, which extracts columns of genes from supplementary tables. Genes are given as human symbols even where the study used another organism, and not in the table's order.

Column: 41598_2024_67560_MOESM1_ESM.xlsx-Table_S9_Primers_Seq-Genes
Genes (11): ANO4 IGF1 IGFN1 APOB POU1F1 SYT4 BMP6 GHRHR SIGIRR TYRP1 TMEM163
